Paper: PMC4879741
Gene lists read by software from the paper's tables and supplementary files (Rummagene). Names were converted to human gene symbols, whatever the organism studied; row order is not kept.

Column: 13148_2016_Article_224.nxml--Sirtuin
Caption: on different substrates depending on the biological processes in which they are involved (Table **1**)  Sirtuin location, activity, and effects on pathologiesSIRT1H1K26acH4K16acSIRT2P53, G6PD, MYCSIRT3H4K14 acSIRT4SIRT5SIRT6H3K56acSIRT7
Genes (7): SIRT7, SIRT6, SIRT2, SIRT1, SIRT5, SIRT4, SIRT3
